Source: Rummagene, which extracts columns of genes from supplementary tables. Genes are given as human symbols even where the study used another organism, and not in the table's order.

Genes (25): ASIC1, ASIC3, CALCA, CALCB, GFRA2, IL31RA, KCNS1, NEFH, NEFL, NPPB, NTRK1, PENK, PIEZO1, PIEZO2, PVALB, SCN10A, SCN11A, SCN7A, SNAP25, SST, TAC1, TRPA1, TRPM8, TRPV1, TRPV2
Column: media-2.xlsx-SupplementaryTable_2A-associated_gene

Genes (13): CD163, CD34, CD4, CD68, CD86, FABP7, FBLN1, GFAP, ITGAM, MBP, MPZ, PECAM1, SOX10
Column: media-2.xlsx-SupplementaryTable_2B-associated_gene

Genes (584): A4GALT, ABTB1, ACLY, ACOT7, ACP2, ACSBG1, ACTG1, ACTR10, ADAMTSL2, ADPGK, AFAP1L2, AFMID, AHCY, AHNAK2, AKR1C1, ALDOC, ALG1, ALKBH7, ALPL, AMBRA1, AMZ2, ANAPC2, ANKRD34A, ANPEP, ANXA5, ANXA7, AOPEP, AP1S2, AP3B2, APBA2, APBB1, APIP, APOD, APOL1, APP, ARHGAP33, ARHGEF16, ARMCX1, ASIC3, ASPH, ATG2A, ATP11A, ATP13A2, ATP1A1, ATP6V0B, AUH, AVIL, B2M, B3GAT3, BCAM, BEND5, BET1L, BEX4, BLOC1S5, BOK, BOLA2-SMG1P6, BSCL2, BSG, BTN3A1, C1QC, C1orf21, C1orf54, CACNA2D3, CADM4, CADPS, CAPN1, CAPNS1, CARD19, CASKIN2, CAVIN3, CBR1, CBR4, CCDC124, CCDC28A, CCDC32, CCDC51, CCDC92, CCND3, CCNY, CD74, CD99L2, CDC37, CDK5RAP1, CELSR2, CEND1, CERK, CERS4, CHCHD3, CHCHD6, CHLSN, CHP1, CHPF, CHPF2, CHPT1, CHRM4, CHST8, CLIP3, CMC4, CNP, CNPY3, COL14A1, COLGALT1, COPS7A, COX18, CPQ, CRELD2, CRIP2, CSAD, CSMD2, CSNK1A1, CSPG5, CYB5R3, CYC1, DAB2IP, DCTN2, DCTN6, DDX17, DELE1, DKK3, DNM1, DNM3, DOC2A, DPP7, DPYSL3, DRP2, DTNB, DUS1L, DUSP26, DVL3, E2F1, ECH1, EGFL8, EIF2B1, EIF2S2, EIF3B, EIF4A2, EIF5A, ENO2, ENOPH1, ENTREP1, EOLA2, EPB41L3, EPHX1, EPN1, EPRS1, ERGIC3, ERICH1, ETFA, EXOC4, EXTL1, EZR, FABP7, FAIM2, FAM110B, FAM149B1, FAM220A, FARS2, FBXO21, FBXO28, FBXW2, FBXW5, FDPS, FGF13, FIBP, FKBP5, FLOT2, FMNL2, FRMD8, FSTL1, FUS, GAPDH, GAS2L1, GBA2, GBP4, GCAT, GDI1, GET1, GGA1, GGT5, GJC3, GLUL, GLYATL2, GM2A, GNB1, GNPDA2, GOLGA8B, GOT2, GPBP1, GPR108, GPR137, GPX3, GRAMD1A, GRAMD1B, GRID1, GRM4, GSN, GSTM2, GSTO1, GTF3A, GUCY2D, H2AC6, HAGHL, HDDC2, HDLBP, HEXB, HLA-A, HLA-DRB1, HLA-E, HMG20A, HMGB1, HMGN4, HNRNPH2, HNRNPK, HNRNPM, HOOK2, HOXD1, HR, HS3ST5, HSD3B7, HTR1D, ICMT, ID4, IDH3G, IFIT1, IFNGR1, IGBP1, IL13RA1, IL34, IMPDH1, INKA1, INSC, INSIG1, IP6K1, ISL2, ITM2C, IZUMO4, JMJD4, KANK2, KANSL2, KCNAB2, KCND1, KCNS3, KCTD21, KIF19, KIF1A, KIF1C, KIFAP3, KIFC2, KLC1, KLC2, KLHL1, KRCC1, LAMP2, LAPTM4A, LAPTM5, LGALS3BP, LHFPL4, LIMS2, LMAN2, LOC728743, LPAR1, LPCAT4, LPL, LRRC47, LSS, LXN, LY6H, LYSMD2, MACF1, MAD1L1, MADD, MAGED1, MAP1S, MAP3K11, MAP4, MAPK1IP1L, MAPRE1, MATN2, MAZ, MCOLN1, MCUR1, METTL9, MGME1, MGRN1, MINDY1, MINK1, MKLN1, MLF2, MLST8, MLXIPL, MON2, MORF4L2, MPPED2, MRAP2, MRGPRX1, MROH1, MRPS28, MTCL3, MTG2, MTSS2, MTUS1, MVD, MVP, MYL9, NACAD, NADSYN1, NAP1L4, NAPB, NAPRT, NBL1, NCAM1, NCDN, NCKAP1, NCKAP5L, NCOR2, NCS1, NDRG2, NDRG4, NDST1, NEBL, NEFH, NEFL, NIPAL3, NKIRAS1, NMT1, NOC2L, NOSIP, NPDC1, NPEPL1, NRCAM, NSA2, NUS1, OSBPL3, PARP6, PARVG, PATJ, PAXX, PCBP2, PCBP3, PCIF1, PCOLCE, PCSK7, PCYOX1, PCYT1A, PDZD4, PECAM1, PFDN4, PFKP, PGAP4, PHYHIP, PIM1, PIP5K1C, PIRT, PITPNC1, PKD1, PKM, PLEKHA4, PLEKHB1, PLEKHB2, PLEKHO2, PLOD1, PLTP, PMP22, PNMA8A, POLR2J3, POMGNT2, PORCN, PPCS, PPEF1, PPP1R18, PPP1R2, PPP1R37, PPP2R2B, PPP6R2, PRAF2, PRCC, PRDX1, PREB, PRIMA1, PRKAR1B, PRKCD, PRKCZ, PRPF6, PRXL2A, PSAP, PSMA5, PSMB1, PSMB2, PSMC6, PSMD14, PSMF1, PTEN, PTGDS, PTPRU, PUF60, PYGB, QSOX1, RAB11FIP5, RAB3A, RAB7A, RABAC1, RASGEF1B, RASSF4, RBCK1, RBM11, RBM3, RCBTB1, REEP5, RELL2, RER1, RET, RGS11, RHOBTB2, RIMKLB, RIMS3, RNASE6, RNF4, RPH3A, RPL10A, RRBP1, RSL1D1, RSPO2, RSRC1, RTKN, RUNDC3A, RXRB, SAE1, SBF1, SCAMP3, SCAMP5, SCARA5, SCD, SCN10A, SCN11A, SCRN1, SDHAF2, SEMA3B, SEMA4D, SERINC1, SERPINB9, SERPINI1, SEZ6L2, SF3B1, SFXN3, SH2D3C, SH3BP2, SH3BP5L, SHARPIN, SHFL, SHISA3, SHISA4, SHISAL1, SIN3B, SLC25A1, SLC25A18, SLC30A9, SLC35A4, SLC35B3, SLC35G2, SLC39A7, SLC45A1, SLC7A8, SLC9D1, SMOC1, SMTN, SMYD3, SNCG, SNRPD3, SNRPN, SNX6, SOD3, SORBS1, SPHK1, SPNS1, SPNS2, SPOUT1, SPTAN1, SPTBN1, SQOR, SQSTM1, SRBD1, SSR4, ST3GAL4, STAB1, STAC, STEAP3, STK11, STK16, STK24, STMN2, STOML2, SUPT7L, SYNDIG1, SYPL1, SYT3, TADA2A, TALDO1, TAOK2, TAP1, TCEAL1, TCF25, TEF, TFPT, TGM1, THY1, TIMP4, TIPE2, TLE1, TLE2, TMEM120A, TMEM123, TMEM128, TMEM132E, TMEM14A, TMEM151B, TMEM160, TMEM176B, TMEM179B, TMEM222, TMEM233, TMEM44, TMEM59, TMEM72, TMTC1, TNIP1, TOMM40L, TPD52L2, TPPP3, TPSB2, TRAK1, TRAPPC6B, TRIM14, TRIM26, TRIM69, TRMT61A, TRPC4AP, TRPV1, TRPV2, TSPAN4, TSR2, TTYH1, TUBA1A, TUBB3, TUBG2, TXLNA, TXNDC15, TXNL1, UBL7, UBXN6, UCKL1, UFC1, UGT8, ULK3, UQCRC1, UQCRC2, USP18, UTP18, VAPA, VAT1L, VIM, VKORC1, VPS13D, VPS18, VPS29, VPS37C, VSNL1, VSTM2A, VWA7, WARS2, WBP1L, WDR13, WDR4, WDR47, WIPF3, WIPI2, WNK1, XRCC6, YWHAG, YWHAH, ZBTB17, ZNF32, ZNF544, ZNF84, ZPR1
Column: media-1.xlsx-SupplementaryTable_1B-associated_gene
Caption: 19,547 coding isoforms spanning 8256 genes were identified which passed the strict expression cutoffs (**Supplementary Table 1A**)

Genes (97): ACADVL, ACLY, ACTB, ADH1B, ALDOA, ANXA2, APMAP, APOE, AQP1, ARF1, ARHGDIA, ARL6IP5, ATP1B1, B2M, BCAM, C1R, C1orf198, CADM3, CALM2, CALM3, CD74, CD99L2, CLPTM1, CLU, CNN3, CNST, CSRP1, CTSD, DDX24, DYNLT3, EEF2, EIF4H, ENO1, ESYT1, FAIM2, FBXL5, FGF13, FKBP1A, FSCN1, FTH1, GABARAPL1, GAPDH, GLUL, GOT2, GPI, GPX3, H3-3B, HLA-C, KIF3C, LPL, MAGED1, MAGED2, MAP4, MBP, MOAP1, NEFL, NOMO1, NUCLEOLIN, NUDCD3, OAT, PFKM, PGK1, PMP22, PNMA1, PPP2R5B, PRNP, PTTG1IP, RAB7A, RHOA, RPL15, SCN4B, SCOC, SDCBP, SERPINE2, SNAP25, SND1, SQSTM1, SULT4A1, SURF4, TIMP3, TOLLIP, TPD52, TPI1, TSC22D1, TSC22D3, TUBA1A, TUBB, TUBB4A, TXNIP, UBA1, UBC, UCHL1, VAMP1, VIM, YPEL5, YWHAE, YWHAH
Column: media-1.xlsx-SupplementaryTable_1C-associated_gene
Caption: 19,547 coding isoforms spanning 8256 genes were identified which passed the strict expression cutoffs (**Supplementary Table 1A**)

Paper: PMC10634934
